Paper: PMC8978677
Gene lists read by software from the paper's tables and supplementary files (Rummagene). Names were converted to human gene symbols, whatever the organism studied; row order is not kept.

Column: fcell-10-832892.nxml--FRG
Caption: experimental reliability and reproducibility: validated, screened, predicted, and deduced (Zhou and Bao, 2020). In **Table 1**  Annotation of 23 FRGs in the FerrDb databaseCDKN1AHSPA5EMC2SLC7A11NFE2L2MT1GHSPB1GPX4FANCD2CISD1SLC1A5SAT1TFRCRPL8NCOA4LPCAT3GLS2DPP4CSCARSATP5MC3ALOX15ACSL4
Genes (23): ACSL4, ALOX15, ATP5MC3, CARS1, CDKN1A, CISD1, CS, DPP4, EMC2, FANCD2, GLS2, GPX4, HSPA5, HSPB1, LPCAT3, MT1G, NCOA4, NFE2L2, RPL8, SAT1, SLC1A5, SLC7A11, TFRC

Column: Table2.XLSX-1_info_driver-Symbol
Caption: Click here for additional data file
Genes (104): ABCC1, ACO1, ACSF2, ACSL4, ACVR1B, ALOX12, ALOX12B, ALOX15, ALOX15B, ALOX5, ALOXE3, ANO6, ATF3, ATG13, ATG16L1, ATG3, ATG4D, ATG5, ATG7, ATM, ATP5MC3, BACH1, BAP1, BECN1, BID, CARS1, CDKN2A, CDO1, CHAC1, CS, CYBB, DNAJB6, DPP4, DUOX1, DUOX2, EGFR, EGLN2, ELAVL1, EMC2, EPAS1, FBXW7, FLT3, G6PD, GABARAPL1, GABARAPL2, GLS2, GOT1, HIF1A, HILPDA, HMGB1, HMOX1, HRAS, IDH1, IFNG, IREB2, KEAP1, KRAS, LONP1, LPCAT3, LPIN1, MAP1LC3A, MAPK1, MAPK14, MAPK3, MAPK8, MAPK9, MIOX, MTDH, MYB, NCOA4, NOX1, NOX3, NOX4, NOX5, NRAS, PANX1, PEBP1, PGD, PHKG2, PIK3CA, PRKAA1, PRKAA2, RPL8, SAT1, SCP2, SIRT1, SLC1A5, SLC38A1, SNX4, SOCS1, TF, TFR2, TFRC, TGFBR1, TLR4, TNFAIP3, TP53, ULK1, ULK2, VDAC2, WIPI1, WIPI2, YY1AP1, ZEB1

Column: Table2.XLSX-1_info_driver-HGNC_ID
Caption: Click here for additional data file
Genes (105): ABCC1, ACO1, ACSF2, ACSL4, ACVR1B, ALOX12, ALOX12B, ALOX15, ALOX15B, ALOX5, ALOXE3, ANO6, ATF3, ATG13, ATG16L1, ATG3, ATG4D, ATG5, ATG7, ATM, ATP5MC3, BACH1, BAP1, BECN1, BID, CARS1, CDKN2A, CDO1, CHAC1, CS, CYBB, DNAJB6, DPP4, DUOX1, DUOX2, EGFR, EGLN2, ELAVL1, EMC2, EPAS1, FBXW7, FLT3, G6PD, GABARAPL1, GABARAPL2, GLS2, GOT1, HIF1A, HILPDA, HMGB1, HMOX1, HRAS, IDH1, IFNG, IREB2, KEAP1, KRAS, LONP1, LPCAT3, LPIN1, MAP1LC3A, MAPK1, MAPK14, MAPK3, MAPK8, MAPK9, MIOX, MTDH, MYB, NCOA4, NOX1, NOX3, NOX4, NOX5, NRAS, PANX1, PEBP1, PGD, PHKG2, PIK3CA, PRKAA1, PRKAA2, RPL8, SAT1, SCP2, SIRT1, SLC1A5, SLC38A1, SNX4, SOCS1, TAFAZZIN, TF, TFR2, TFRC, TGFBR1, TLR4, TNFAIP3, TP53, ULK1, ULK2, VDAC2, WIPI1, WIPI2, YY1AP1, ZEB1

Column: Table4.XLSX-1_info_marker-Symbol
Caption: Click here for additional data file
Genes (104): ACSF2, AGPAT3, ALB, ALOX12, ALOX15, ALOX5, ANGPTL7, ARRDC3, ASNS, ATF3, ATF4, ATP5MC3, ATP6V1G2, AURKA, BNIP3, CAPG, CBS, CEBPG, CHAC1, CXCL2, DDIT3, DDIT4, DRD4, DRD5, DUSP1, EIF2AK4, EIF2S1, ELAVL1, FTH1, FTL, GABPB1, GDF15, GPT2, GPX2, GPX4, HAMP, HAVCR1, HBA1, HERPUD1, HIC1, HMGB1, HMOX1, HNF4A, HSD17B11, HSPB1, IL33, IL6, IREB2, JDP2, KLHL24, LURAP1L, MAFG, MAP3K5, MAPK14, MT3, NCF2, NFE2L2, NGB, NNMT, NOS2, OXSR1, PCK2, PLIN4, PRDX1, PSAT1, PTGS2, RELA, RGS4, RIPK1, RPL8, RRM2, SELENOS, SESN2, SETD1B, SLC1A4, SLC2A1, SLC2A12, SLC2A14, SLC2A3, SLC2A6, SLC2A8, SLC3A2, SLC40A1, SLC7A11, SLC7A5, SP1, SRXN1, STEAP3, STMN1, TF, TFAP2C, TFRC, TRIB3, TSC22D3, TUBE1, TXNIP, TXNRD1, UBC, VEGFA, VLDLR, XBP1, YWHAE, ZFP69B, ZNF419

Column: Table4.XLSX-1_info_marker-HGNC_ID
Caption: Click here for additional data file
Genes (103): ACSF2, AGPAT3, ALB, ALOX12, ALOX15, ALOX5, ANGPTL7, ARRDC3, ASNS, ATF3, ATF4, ATP5MC3, ATP6V1G2, AURKA, BNIP3, CAPG, CBS, CEBPG, CHAC1, CXCL2, DDIT3, DDIT4, DRD4, DRD5, DUSP1, EIF2AK4, EIF2S1, ELAVL1, FTH1, FTL, GABPB1, GDF15, GPT2, GPX2, GPX4, HAMP, HBA1, HERPUD1, HIC1, HMGB1, HMOX1, HNF4A, HSD17B11, HSPB1, IL33, IL6, IREB2, JDP2, KLHL24, LURAP1L, MAFG, MAP3K5, MAPK14, MT3, NCF2, NFE2L2, NGB, NNMT, NOS2, OXSR1, PCK2, PLIN4, PRDX1, PSAT1, PTGS2, RELA, RGS4, RIPK1, RPL8, RRM2, SELENOS, SESN2, SETD1B, SLC1A4, SLC2A1, SLC2A12, SLC2A14, SLC2A3, SLC2A6, SLC2A8, SLC3A2, SLC40A1, SLC7A11, SLC7A5, SP1, SRXN1, STEAP3, STMN1, TF, TFAP2C, TFRC, TRIB3, TSC22D3, TUBE1, TXNIP, TXNRD1, UBC, VEGFA, VLDLR, XBP1, YWHAE, ZFP69B, ZNF419

Column: Table1.XLSX-Sheet1-Gene
Caption: Click here for additional data file
Genes (240): ABCC1, ACO1, ACSF2, ACSL3, ACSL4, ACVR1B, AGPAT3, AIFM2, AKR1C1, AKR1C2, AKR1C3, ALB, ALOX12, ALOX12B, ALOX15, ALOX15B, ALOX5, ALOXE3, ANGPTL7, ANO6, ARRDC3, ASNS, ATF3, ATF4, ATG13, ATG16L1, ATG3, ATG4D, ATG5, ATG7, ATM, ATP5MC3, ATP6V1G2, AURKA, BACH1, BAP1, BECN1, BID, BMAL1, BNIP3, BRD4, CA9, CAPG, CARS1, CAV1, CBS, CD44, CDKN1A, CDKN2A, CDO1, CEBPG, CHAC1, CHMP5, CHMP6, CISD1, CISD2, CS, CXCL2, CYBB, DDIT3, DDIT4, DNAJB6, DPP4, DRD4, DRD5, DUOX1, DUOX2, DUSP1, EGFR, EGLN2, EIF2AK4, EIF2S1, ELAVL1, EMC2, ENPP2, EPAS1, FADS2, FANCD2, FBXW7, FH, FLT3, FTH1, FTL, FTMT, G6PD, GABARAPL1, GABARAPL2, GABPB1, GCH1, GCLC, GDF15, GLS2, GOT1, GPT2, GPX2, GPX4, HAMP, HAVCR1, HBA1, HELLS, HERPUD1, HIC1, HIF1A, HILPDA, HMGB1, HMOX1, HNF4A, HRAS, HSD17B11, HSF1, HSPA5, HSPB1, IDH1, IFNG, IL33, IL6, IREB2, ISCU, JDP2, JUN, KEAP1, KLHL24, KRAS, LAMP2, LONP1, LPCAT3, LPIN1, LURAP1L, MAFG, MAP1LC3A, MAP3K5, MAPK1, MAPK14, MAPK3, MAPK8, MAPK9, MIOX, MT1G, MT3, MTDH, MTOR, MUC1, MYB, NCF2, NCOA4, NF2, NFE2L2, NFS1, NGB, NNMT, NOS2, NOX1, NOX3, NOX4, NOX5, NQO1, NRAS, OTUB1, OXSR1, PANX1, PCK2, PEBP1, PGD, PHKG2, PIK3CA, PLIN2, PLIN4, PML, PRDX1, PRDX6, PRKAA1, PRKAA2, PROM2, PSAT1, PTGS2, RB1, RELA, RGS4, RIPK1, RPL8, RRM2, SAT1, SCD, SCP2, SELENOS, SESN2, SETD1B, SIRT1, SLC1A4, SLC1A5, SLC2A1, SLC2A12, SLC2A14, SLC2A3, SLC2A6, SLC2A8, SLC38A1, SLC3A2, SLC40A1, SLC7A11, SLC7A5, SNX4, SOCS1, SP1, SQSTM1, SRC, SRXN1, STAT3, STEAP3, STMN1, TF, TFAP2C, TFR2, TFRC, TGFBR1, TLR4, TMBIM4, TNFAIP3, TP53, TP63, TRIB3, TSC22D3, TUBE1, TXNIP, TXNRD1, UBC, ULK1, ULK2, VDAC2, VEGFA, VLDLR, WIPI1, WIPI2, XBP1, YWHAE, YY1AP1, ZEB1, ZFP36, ZFP69B, ZNF419

Column: Table3.XLSX-1_info_suppressor-Symbol; Table3.XLSX-1_info_suppressor-HGNC_ID
Caption: Click here for additional data file
Genes (61): ACSL3, AIFM2, AKR1C1, AKR1C2, AKR1C3, ATF4, BMAL1, BRD4, CA9, CAV1, CBS, CD44, CDKN1A, CHMP5, CHMP6, CISD1, CISD2, ENPP2, FADS2, FANCD2, FH, FTH1, FTMT, GCH1, GCLC, GPX4, HELLS, HIF1A, HMOX1, HSF1, HSPA5, HSPB1, ISCU, JUN, LAMP2, MT1G, MTOR, MUC1, NF2, NFE2L2, NFS1, NQO1, OTUB1, PLIN2, PML, PRDX6, PROM2, RB1, SCD, SESN2, SLC3A2, SLC40A1, SLC7A11, SQSTM1, SRC, STAT3, TMBIM4, TP53, TP63, VDAC2, ZFP36
